Paper: PMC12373435
Source: Rummagene, which extracts columns of genes from supplementary tables. Genes are given as human symbols even where the study used another organism, and not in the table's order.

Column: IJMM-56-5-05608-Supplementary_Data2.pdf-1-Unnamed_0
Genes (7): CCNA2, CDK6, E2F1, E2F2, ORC1, PPP2CA, RPL19

Column: IJMM-56-5-05608-Supplementary_Data3.xlsx-Table_SIII-Table_SIII_List_of_upregulated_differentially_expressed_genes_from_RNA-seq_data_GSE290378
Genes (973): ABCB4, ABCD1, ABCG2, ABTB1, ACAT2, ACP5, ACSL1, ACSS2, ACTR3B, ACYP2, ADAM28, ADAM8, ADAMTS13, ADAMTSL1, ADAMTSL4, ADCY7, ADCY8, ADGRA2, ADGRB2, ADGRL1, ADPRHL1, ADPRM, ADTRP, AHCYL2, AHRR, AKAP6, ALDH6A1, ALS2CL, AMBP, AMDHD1, AMER1, AMH, AMIGO2, ANK3, ANKH, ANKRD24, ANKRD34A, ANKRD6, ANXA9, APBB1IP, APCDD1L, APH1B, APOC1, AQP4, AQP7, ARAP3, ARHGAP31, ARHGAP4, ARHGEF17, ARSI, ATOSA, ATOSB, ATP2B1, ATP6V0D2, ATP6V1G2, ATP7A, ATP7B, BACE1, BACH1, BATF2, BBC3, BBS12, BDNF, BEAN1, BEGAIN, BEND7, BFSP1, BIRC7, BLOC1S4, BMF, BMP2, BMPER, BORCS6, BRAF, BRWD3, BSN, BTBD19, BTBD3, C16orf86, C17orf113, C1orf198, C1orf53, C1orf54, C2orf72, C3orf18, C5, CA11, CACFD1, CACNA1A, CACNA2D4, CACNB3, CADM2, CADM3, CALB2, CALCR, CALHM2, CAMK2N1, CAMLG, CAPG, CAPS, CBLB, CCDC136, CCDC146, CCDC159, CCDC74A, CCDC78, CCDC87, CCDC89, CCDC92, CCN2, CCNB1IP1, CCNG2, CCNI, CCZ1, CD163L1, CD22, CD36, CDH17, CDK19, CDKN2B, CEACAM19, CEBPA, CEP126, CEP85L, CERCAM, CFAP206, CFAP69, CHI3L1, CHMP1B, CHPF, CHST15, CKLF, CKMT1A, CLDN4, CLIP3, CLN8, CLSTN3, CLU, CLYBL, CMTM4, CNIH3, CNKSR2, CNN1, CNR1, CNTN1, CNTN6, COL12A1, COL15A1, COL16A1, COL7A1, COLGALT2, COMMD6, CPE, CPEB1, CPPED1, CPT1B, CPVL, CRAT, CREB3L1, CREB3L4, CREBRF, CRIP2, CRTC3, CRYL1, CSMD1, CSMD3, CTF1, CTSH, CTSK, CTSO, CUBN, CUL7, CXXC4, CYBRD1, CYP4V2, CYP51A1, DACT1, DBP, DCAF10, DCHS2, DDAH2, DDN, DDR1, DDR2, DENND6B, DEPP1, DHCR7, DHRS2, DHRSX, DHX32, DISP1, DLG4, DMPK, DNAAF11, DNAAF19, DNAH1, DNAH5, DNAH6, DNAH7, DNAI4, DNAJB9, DNALI1, DNER, DNHD1, DNM3, DOCK3, DPY19L4, DRC3, DRC9, DTX3, DTX4, DUSP10, DUSP4, DUSP6, DYRK1B, DZANK1, E2F5, EBF1, ECHDC2, EDEM1, EFEMP1, EFEMP2, EGR1, EGR2, ELK4, ELMO1, EML6, ENDOV, ENG, ENO3, ENTREP3, EPB41L3, EPHA4, EPHX2, EPOP, EPOR, ERBB4, ERVMER34-1, ESRRG, ESYT2, ETNK2, ETV1, EVA1B, EVI2A, EVI2B, EVI5L, F2, F2RL2, F8, FABP3, FADS1, FADS2, FAM110C, FAM117B, FAM131C, FAM13C, FAM20C, FAM221A, FAM228B, FAM78A, FAM78B, FANK1, FAR2, FAXDC2, FBLN1, FBLN5, FBXL17, FBXO15, FBXO32, FBXO41, FBXW8, FCGBP, FCGRT, FCHO1, FDFT1, FDPS, FHIT, FILIP1, FKBP7, FLRT2, FLRT3, FMN1, FMNL1, FN1, FNDC4, FOS, FOSB, FOXO4, FOXQ1, FOXS1, FRAT1, FRAT2, FRG2, FSTL3, FURIN, G0S2, GABARAPL1, GABRB3, GABRG3, GAGE12C, GALNS, GALNT11, GALNT13, GAREM2, GAS6, GASK1B, GCNT4, GDF5, GEMIN8, GGACT, GGT5, GID4, GLCCI1, GLI1, GLI3, GLI4, GLIS2, GNG11, GOLM2, GPC6, GPD1, GPER1, GPR146, GPR15, GPR153, GPR161, GPR162, GPR173, GPR176, GPR37, GPR85, GRAMD1A, GREB1, GRIA2, GRIK1, GSPT2, GSTM1, GSTT2B, GTF2IRD2B, GUCY1B1, GULP1, H1-2, H2AC11, H2AC6, H2AC8, H2BC12, H2BC15, H2BC21, H2BC5, H2BC8, H3C10, H3C14, H3C15, H3C6, H4C14, H4C15, H4C8, H4C9, H6PD, HAGHL, HAS2, HBP1, HECA, HECTD2, HGSNAT, HHAT, HK1, HMGA2, HMGCS1, HOMER3, HOXA3, HPS6, HS3ST3A1, HS3ST3B1, HSD11B1L, HSD17B7, HSF4, HTRA1, HYAL1, HYDIN, ICA1, IDI1, IDUA, IFI44L, IFT140, IFT27, IGBP1, IGDCC4, IGF2BP1, IGFBP5, IGFBP7, IGFN1, IGSF9, IKBKE, IL11, IL17D, IL17RE, IL1B, IL32, INHBA, INSIG1, INSR, IQCH, IQGAP2, IQSEC1, IRAG1, IRF2BP2, ISM1, ITGA10, ITGA11, ITGA7, ITGB6, ITGB8, ITPKC, JOSD2, JUNB, JUND, KAT14, KAZALD1, KCND1, KCNE4, KCNH1, KCNJ14, KCNJ15, KCNJ16, KCNJ2, KCNMB4, KCNS3, KCP, KCTD11, KDM5B, KHDC1L, KHDRBS3, KIAA0825, KIF21B, KIF27, KLC4, KLF2, KLHDC2, KLHDC8B, KLHL24, KLHL28, KLRG1, KRCC1, KRT81, KRT86, KRTAP1-1, LAMA4, LAMB3, LDLR, LDOC1, LENG9, LHX1, LIMCH1, LIPA, LONRF1, LOXL1, LOXL4, LRFN5, LRIG3, LRP1, LRP1B, LRRC27, LRRC73, LSS, LTBP2, LTBP3, LTBP4, LUM, LVRN, LY96, LYN, LZTS2, LZTS3, MACROH2A2, MAFK, MAGEA8, MAGEC2, MAGED2, MAOB, MAP2, MAP2K6, MAP3K10, MAP3K12, MAP3K2, MAP3K7CL, MAPK13, MARCHF3, MARK4, MARVELD1, MATN3, MC1R, MCMDC2, MDGA1, MEF2D, MEIS3, METRN, METTL25B, MEX3A, MIA3, MICAL1, MIEF2, MIMS2, MLYCD, MMAB, MMP11, MMP14, MMP25, MMUT, MN1, MPC1, MRAS, MSC, MSMO1, MSR1, MST1, MTHFR, MUC1, MVD, MVK, MXD4, MXRA8, MYADM, MYBPH, MYCL, MYL5, MYLIP, MYO1D, MYO7A, MYZAP, NAB1, NALF1, NAT16, NBEA, NBPF14, NBPF15, NBPF19, NBPF6, NCKAP5, NECAB3, NEFL, NEGR1, NEIL1, NEK7, NEK9, NELL2, NFATC4, NFKB2, NFKBIL1, NIPAL2, NIPSNAP3B, NLGN2, NLGN4X, NMNAT2, NOL4L, NOP53, NOXA1, NPC1L1, NPL, NPY1R, NR2F6, NR3C2, NR4A2, NRG3, NT5E, NT5M, NUAK1, NUTM2D, NXPH4, NYNRIN, OBSL1, ODAD3, OGDHL, OLFML2A, ONECUT2, OPHN1, OPLAH, OPRL1, ORAI3, OSTM1, OTUD1, P4HTM, PADI3, PAH, PAIP2B, PAOX, PAPPA2, PAQR6, PARD6B, PBX1, PBXIP1, PCBP3, PCDHB15, PCDHB2, PCDHGA10, PCDHGA11, PCDHGA7, PCDHGA9, PCDHGB1, PCDHGC5, PCED1B, PCLO, PCNX2, PCSK4, PDCD4, PDE1A, PDE1C, PDE2A, PDE4A, PDE5A, PDGFA, PDGFRB, PDP1, PDZD7, PECAM1, PELI1, PER1, PEX6, PFKFB2, PFKFB4, PGF, PGGHG, PGLS, PID1, PIK3IP1, PIK3R1, PKD2, PKP3, PLA2G3, PLA2G4C, PLAG1, PLCD1, PLEKHA7, PLEKHH1, PLPP6, PLXNA4, PMEPA1, PNKD, PNLIPRP3, PNMA2, PNPLA3, PNPLA4, PNRC1, PODNL1, POLL, POLM, PPARA, PPFIBP2, PPIL6, PPM1N, PPP1R3F, PRAF2, PRKCD, PROC, PRRT2, PRRX1, PRSS12, PSD3, PTCH1, PTGES3L, PTH1R, PTPN22, PTPRE, PXDC1, QPRT, QRICH2, RAB11FIP4, RAB31, RAB36, RAB3GAP2, RAB40A, RABAC1, RABGAP1L, RASA4, RASA4B, RCN3, RDH10, RDH5, RELB, REPS2, RFX3, RGL2, RGS5, RHBDF1, RHBDL1, RHOD, RHOQ, RILP, RIMBP3, RIMBP3C, RIMS1, RIMS3, RINL, RNF24, RNF39, RNF44, RP2, RPL22L1, RPL34, RPS12, RPS18, RPS21, RPS6KC1, RRAGB, SAA1, SAMD11, SAMTOR, SATB1, SCAND3, SCARA3, SCD, SCG2, SCG5, SCN1B, SCNN1D, SCO2, SDC3, SDCBP, SDHAF3, SEMA3B, SEMA3C, SEMA3F, SERINC2, SERPINB7, SERTAD3, SEZ6L2, SFRP1, SFRP2, SFXN3, SH3PXD2A, SH3TC1, SH3YL1, SHISA4, SIMC1, SKIL, SLC13A4, SLC16A13, SLC16A3, SLC16A4, SLC16A9, SLC17A5, SLC1A2, SLC1A3, SLC25A23, SLC26A1, SLC27A1, SLC29A1, SLC29A4, SLC2A12, SLC2A6, SLC30A8, SLC35D2, SLC35F5, SLC37A1, SLC37A2, SLC49A3, SLC5A2, SLC60A1, SLC66A3, SLC67A1, SLC7A2, SLC7A7, SLC9A7, SLCO3A1, SMAD7, SMARCD3, SMIM1, SMIM14, SMIM19, SMPX, SNAI2, SNAP23, SNAP25, SNCG, SNED1, SNTA1, SNX16, SOX5, SPANXB1, SPATA17, SPATA2L, SPATA7, SPIRE2, SPMIP1, SPON2, SPRY2, SPSB3, SQLE, SRGN, SRPX, SSC5D, SSPN, ST3GAL3, ST3GAL6, STARD10, STARD4, STMN3, STX16, SUCNR1, SUFU, SUGCT, SWT1, SYNE4, SYNM, SYNPO, SYT11, SYT12, SYT13, SYT14, TAGLN, TAMALIN, TCAP, TCEA2, TCHH, TCIM, TCP11L2, TDO2, TENM1, TESMIN, TFEB, TFPI2, TGFB1I1, TGFBR1, TGM2, THAP2, THBD, THBS3, THSD7A, TIE1, TIGD5, TIMP3, TLCD2, TM7SF2, TMC8, TMEM102, TMEM129, TMEM150A, TMEM151A, TMEM158, TMEM169, TMEM170B, TMEM187, TMEM196, TMEM200B, TMEM220, TMEM232, TMEM233, TMEM255B, TMEM273, TMEM81, TMEM86A, TMEM8B, TMEM98, TMOD2, TMTC1, TMTC4, TMX4, TNFRSF11B, TNFRSF14, TNFRSF19, TNFSF12, TNFSF15, TNKS, TNRC6C, TOB1, TOM1, TOMM7, TP53I13, TP53INP1, TP53INP2, TPGS1, TPRN, TRABD2A, TRADD, TRAF1, TRAPPC6A, TRAPPC9, TRIM2, TRIM4, TRIM8, TRPC1, TRPM2, TRPV2, TSC22D1, TSHZ1, TSNARE1, TSNAXIP1, TSPAN5, TST, TSTD1, TTC9B, TTLL1, TUBB3, TUT1, TVP23C-CDRT4, TXLNB, TXNIP, TXNRD3, TYSND1, UBL3, UCN, UCN2, UFSP1, UVSSA, VAMP4, VEGFC, VGLL3, VIPR1, VMAC, VPS33B, VPS35L, VPS51, VPS9D1, WBP1L, WDR45, WHRN, WIPI1, WNK4, WNT2B, WWC3, YPEL2, YPEL3, YPEL4, YPEL5, ZC3H6, ZCCHC24, ZDHHC1, ZDHHC11, ZDHHC2, ZEB2, ZER1, ZFHX2, ZFYVE28, ZIC1, ZIK1, ZKSCAN1, ZKSCAN7, ZMYM5, ZNF181, ZNF223, ZNF275, ZNF277, ZNF284, ZNF316, ZNF318, ZNF334, ZNF34, ZNF358, ZNF385B, ZNF391, ZNF404, ZNF425, ZNF446, ZNF48, ZNF496, ZNF513, ZNF517, ZNF524, ZNF532, ZNF572, ZNF579, ZNF581, ZNF618, ZNF699, ZNF703, ZNF75D, ZNF862, ZNF865, ZSCAN30, ZSCAN31, ZSWIM4, ZSWIM5, ZXDA

Column: IJMM-56-5-05608-Supplementary_Data3.xlsx-Table_SIII-Unnamed_1
Genes (978): ABCB4, ABCD1, ABCG2, ABTB1, ACAT2, ACP5, ACSL1, ACSS2, ACTL10, ACTR3B, ACYP2, ADAM28, ADAM8, ADAMTS13, ADAMTSL1, ADAMTSL4, ADCY7, ADCY8, ADGRA2, ADGRB2, ADGRL1, ADPRHL1, ADPRM, ADTRP, AHCYL2, AHRR, AKAP6, ALDH6A1, ALS2CL, AMBP, AMDHD1, AMER1, AMH, AMIGO2, ANK3, ANKH, ANKRD24, ANKRD34A, ANKRD6, ANXA9, APBB1IP, APCDD1L, APH1B, APOC1, AQP4, AQP7, ARAP3, ARHGAP31, ARHGAP4, ARHGEF17, ARSI, ATOSA, ATOSB, ATP2B1, ATP6V0D2, ATP6V1G2, ATP7A, ATP7B, BACE1, BACH1, BATF2, BBC3, BBS12, BDNF, BEAN1, BEGAIN, BEND7, BFSP1, BIRC7, BLOC1S4, BMF, BMP2, BMPER, BOLA2-SMG1P6, BORCS6, BRAF, BRWD3, BSN, BTBD19, BTBD3, C16orf86, C17orf113, C1orf198, C1orf53, C1orf54, C2orf72, C3orf18, C5, CA11, CACFD1, CACNA1A, CACNA2D4, CACNB3, CADM2, CADM3, CALB2, CALCR, CALHM2, CAMK2N1, CAMLG, CAPG, CAPS, CBLB, CCDC136, CCDC146, CCDC159, CCDC74A, CCDC78, CCDC87, CCDC89, CCDC92, CCN2, CCNB1IP1, CCNG2, CCNI, CCZ1, CD163L1, CD22, CD36, CDH17, CDK19, CDKN2B, CEACAM19, CEBPA, CEP126, CEP85L, CERCAM, CFAP206, CFAP69, CHI3L1, CHMP1B, CHPF, CHST15, CKLF, CKMT1A, CLDN4, CLIP3, CLN8, CLSTN3, CLU, CLYBL, CMTM4, CNIH3, CNKSR2, CNN1, CNR1, CNTN1, CNTN6, COL12A1, COL15A1, COL16A1, COL7A1, COLGALT2, COMMD6, CPE, CPEB1, CPPED1, CPT1B, CPVL, CRAT, CREB3L1, CREB3L4, CREBRF, CRIP2, CRTC3, CRYL1, CSMD1, CSMD3, CTF1, CTSH, CTSK, CTSO, CUBN, CUL7, CXXC4, CYBRD1, CYP4V2, CYP51A1, DACT1, DBP, DCAF10, DCHS2, DDAH2, DDN, DDR1, DDR2, DENND6B, DEPP1, DHCR7, DHRS2, DHRSX, DHX32, DISP1, DLG4, DMPK, DNAAF11, DNAAF19, DNAH1, DNAH5, DNAH6, DNAH7, DNAI4, DNAJB9, DNALI1, DNER, DNHD1, DNM3, DOCK3, DPY19L4, DRC3, DRC9, DTX3, DTX4, DUSP10, DUSP4, DUSP6, DYRK1B, DZANK1, E2F5, EBF1, ECHDC2, EDEM1, EFEMP1, EFEMP2, EGR1, EGR2, ELK4, ELMO1, EML6, ENDOV, ENG, ENO3, ENTREP3, EPB41L3, EPHA4, EPHX2, EPOP, EPOR, ERBB4, ERVMER34-1, ESRRG, ESYT2, ETNK2, ETV1, EVA1B, EVI2A, EVI2B, EVI5L, F2, F2RL2, F8, FABP3, FADS1, FADS2, FAM110C, FAM117B, FAM131C, FAM13C, FAM20C, FAM221A, FAM228B, FAM78A, FAM78B, FANK1, FAR2, FAXDC2, FBLN1, FBLN5, FBXL17, FBXO15, FBXO32, FBXO41, FBXW8, FCGBP, FCGRT, FCHO1, FDFT1, FDPS, FHIT, FILIP1, FKBP7, FLRT2, FLRT3, FMN1, FMNL1, FN1, FNDC4, FOS, FOSB, FOXO4, FOXQ1, FOXS1, FRAT1, FRAT2, FRG2, FSTL3, FURIN, G0S2, GABARAPL1, GABRB3, GABRG3, GAGE12C, GALNS, GALNT11, GALNT13, GAREM2, GAS6, GASK1B, GCNT4, GDF5, GEMIN8, GGACT, GGT5, GID4, GLCCI1, GLI1, GLI3, GLI4, GLIS2, GNG11, GOLM2, GPC6, GPD1, GPER1, GPR146, GPR15, GPR153, GPR161, GPR162, GPR173, GPR176, GPR37, GPR85, GRAMD1A, GREB1, GRIA2, GRIK1, GSPT2, GSTM1, GSTT2B, GTF2IRD2B, GUCY1B1, GULP1, H1-2, H2AC11, H2AC18, H2AC19, H2AC6, H2AC8, H2BC12, H2BC15, H2BC21, H2BC5, H3C10, H3C14, H3C15, H3C6, H4C14, H4C15, H4C8, H4C9, H6PD, HAGHL, HAS2, HBP1, HECA, HECTD2, HGSNAT, HHAT, HK1, HMGA2, HMGCS1, HOMER3, HOXA3, HPS6, HS3ST3A1, HS3ST3B1, HSD11B1L, HSD17B7, HSF4, HTRA1, HYAL1, HYDIN, ICA1, IDI1, IDUA, IFI44L, IFT140, IFT27, IGBP1, IGDCC4, IGF2BP1, IGFBP5, IGFBP7, IGFN1, IGSF9, IKBKE, IL11, IL17D, IL17RE, IL1B, IL32, INHBA, INSIG1, INSR, IQCH, IQGAP2, IQSEC1, IRAG1, IRF2BP2, ISM1, ITGA10, ITGA11, ITGA7, ITGB6, ITGB8, ITPKC, JOSD2, JUNB, JUND, KAT14, KAZALD1, KCND1, KCNE4, KCNH1, KCNJ14, KCNJ15, KCNJ16, KCNJ2, KCNMB4, KCNS3, KCP, KCTD11, KDM5B, KHDC1L, KHDRBS3, KIAA0825, KIF21B, KIF27, KLC4, KLF2, KLHDC2, KLHDC8B, KLHL24, KLHL28, KLRG1, KRCC1, KRT81, KRT86, KRTAP1-1, LAMA4, LAMB3, LDLR, LDOC1, LENG9, LHX1, LIMCH1, LIPA, LONRF1, LOXL1, LOXL4, LRFN5, LRIG3, LRP1, LRP1B, LRRC27, LRRC73, LSS, LTBP2, LTBP3, LTBP4, LUM, LVRN, LY96, LYN, LZTS2, LZTS3, MACROH2A2, MAFK, MAGEA8, MAGEC2, MAGED2, MAOB, MAP2, MAP2K6, MAP3K10, MAP3K12, MAP3K2, MAP3K7CL, MAPK13, MARK4, MARVELD1, MATN3, MC1R, MCMDC2, MDGA1, MEF2D, MEIS3, METRN, METTL25B, MEX3A, MIA3, MICAL1, MIEF2, MIMS2, MLYCD, MMAB, MMP11, MMP14, MMP25, MMUT, MN1, MPC1, MRAS, MSANTD3-TMEFF1, MSC, MSMO1, MSR1, MST1, MTHFR, MUC1, MVD, MVK, MXD4, MXRA8, MYADM, MYBPH, MYCL, MYL5, MYLIP, MYO1D, MYO7A, MYZAP, NAB1, NALF1, NAT16, NBEA, NBL1, NBPF14, NBPF15, NBPF19, NBPF6, NCKAP5, NECAB3, NEFL, NEGR1, NEIL1, NEK7, NEK9, NELL2, NFATC4, NFKB2, NFKBIL1, NIPAL2, NIPSNAP3B, NLGN2, NLGN4X, NMNAT2, NOL4L, NOP53, NOXA1, NPC1L1, NPEPL1, NPL, NPY1R, NR2F6, NR3C2, NR4A2, NRG3, NT5E, NT5M, NUAK1, NUTM2D, NXPH4, NYNRIN, OBSL1, ODAD3, OGDHL, OLFML2A, ONECUT2, OPHN1, OPLAH, OPRL1, ORAI3, OSTM1, OTUD1, P4HTM, PADI3, PAH, PAIP2B, PAOX, PAPPA2, PAQR6, PARD6B, PBX1, PBXIP1, PCBP3, PCDHB15, PCDHB2, PCDHGA10, PCDHGA11, PCDHGA7, PCDHGA9, PCDHGB1, PCDHGC5, PCED1B, PCLO, PCNX2, PCSK4, PDCD4, PDE1A, PDE1C, PDE2A, PDE4A, PDE5A, PDGFA, PDGFRB, PDP1, PDZD7, PECAM1, PELI1, PER1, PEX6, PFKFB2, PFKFB4, PGF, PGGHG, PGLS, PID1, PIK3IP1, PIK3R1, PKD2, PKP3, PLA2G3, PLA2G4C, PLAG1, PLCD1, PLEKHA7, PLEKHH1, PLPP6, PLXNA4, PMEPA1, PNKD, PNLIPRP3, PNMA2, PNPLA3, PNPLA4, PNRC1, PODNL1, POLL, POLM, PPARA, PPFIBP2, PPIL6, PPM1N, PPP1R3F, PRAF2, PRKCD, PROC, PRRT2, PRRX1, PRSS12, PSD3, PTCH1, PTGES3L, PTH1R, PTPN22, PTPRE, PXDC1, QPRT, QRICH2, RAB11FIP4, RAB31, RAB36, RAB3GAP2, RAB40A, RABAC1, RABGAP1L, RASA4, RASA4B, RCN3, RDH10, RDH5, RELB, REPS2, RFX3, RGL2, RGS5, RHBDF1, RHBDL1, RHOD, RHOQ, RILP, RIMBP3, RIMBP3C, RIMS1, RIMS3, RINL, RNF24, RNF39, RNF44, RP2, RPL22L1, RPL34, RPS12, RPS18, RPS21, RPS6KC1, RRAGB, SAA1, SAMD11, SAMTOR, SATB1, SCAND3, SCARA3, SCD, SCG2, SCG5, SCN1B, SCNN1D, SCO2, SDC3, SDCBP, SDHAF3, SEMA3B, SEMA3C, SEMA3F, SERINC2, SERPINB7, SERTAD3, SEZ6L2, SFRP1, SFRP2, SFXN3, SH3PXD2A, SH3TC1, SH3YL1, SHISA4, SIMC1, SKIL, SLC13A4, SLC16A13, SLC16A3, SLC16A4, SLC16A9, SLC17A5, SLC1A2, SLC1A3, SLC25A23, SLC26A1, SLC27A1, SLC29A1, SLC29A4, SLC2A12, SLC2A6, SLC30A8, SLC35D2, SLC35F5, SLC37A1, SLC37A2, SLC49A3, SLC5A2, SLC60A1, SLC66A3, SLC67A1, SLC7A2, SLC7A7, SLC9A7, SLCO3A1, SMAD7, SMARCD3, SMIM1, SMIM14, SMIM19, SMPX, SNAI2, SNAP23, SNAP25, SNCG, SNED1, SNTA1, SNX16, SOX5, SPANXB1, SPATA17, SPATA2L, SPATA7, SPIRE2, SPMIP1, SPON2, SPRY2, SPSB3, SQLE, SRGN, SRPX, SSC5D, SSPN, ST3GAL3, ST3GAL6, STARD10, STARD4, STMN3, STX16, SUCNR1, SUFU, SUGCT, SWT1, SYNE4, SYNM, SYNPO, SYT11, SYT12, SYT13, SYT14, TAGLN, TAMALIN, TCAP, TCEA2, TCHH, TCIM, TCP11L2, TDO2, TENM1, TESMIN, TFEB, TFPI2, TGFB1I1, TGFBR1, TGM2, THAP2, THBD, THBS3, THSD7A, TIE1, TIGD5, TIMP3, TLCD2, TM7SF2, TMC8, TMEM102, TMEM129, TMEM150A, TMEM151A, TMEM158, TMEM169, TMEM170B, TMEM187, TMEM196, TMEM200B, TMEM220, TMEM232, TMEM233, TMEM255B, TMEM273, TMEM81, TMEM86A, TMEM8B, TMEM98, TMOD2, TMTC1, TMTC4, TMX4, TNFRSF11B, TNFRSF14, TNFRSF19, TNFSF12, TNFSF15, TNKS, TNRC6C, TOB1, TOM1, TOMM7, TP53I13, TP53INP1, TP53INP2, TPGS1, TPRN, TRABD2A, TRADD, TRAF1, TRAPPC6A, TRAPPC9, TRIM2, TRIM4, TRIM8, TRPC1, TRPM2, TRPV2, TSC22D1, TSHZ1, TSNARE1, TSNAXIP1, TSPAN5, TST, TSTD1, TTC9B, TTLL1, TUBB3, TUT1, TVP23C-CDRT4, TXLNB, TXNIP, TXNRD3, TYSND1, UBL3, UCN, UCN2, UFSP1, UVSSA, VAMP4, VEGFC, VGLL3, VIPR1, VMAC, VPS33B, VPS35L, VPS51, VPS9D1, WBP1L, WDR45, WHRN, WIPI1, WNK4, WNT2B, WWC3, YPEL2, YPEL3, YPEL4, YPEL5, ZC3H6, ZCCHC24, ZDHHC1, ZDHHC11, ZDHHC2, ZEB2, ZER1, ZFHX2, ZFYVE28, ZIC1, ZIK1, ZKSCAN1, ZKSCAN7, ZMYM5, ZNF181, ZNF223, ZNF275, ZNF277, ZNF284, ZNF316, ZNF318, ZNF334, ZNF34, ZNF358, ZNF385B, ZNF391, ZNF404, ZNF425, ZNF446, ZNF48, ZNF496, ZNF513, ZNF517, ZNF524, ZNF532, ZNF572, ZNF579, ZNF581, ZNF618, ZNF699, ZNF703, ZNF75D, ZNF862, ZNF865, ZSCAN30, ZSCAN31, ZSWIM4, ZSWIM5, ZXDA

Column: IJMM-56-5-05608-Supplementary_Data3.xlsx-Table_SIV-Table_SIV_List_of_dowregulated_differentially_expressed_genes_from_RNA-seq_data_GSE290378
Genes (783): ABCA1, ABCA12, ABCB1, ABCB6, ABCD3, ACOT4, ACSL5, ACVR1C, ACYP1, ADAMTS10, ADAMTS14, ADCY5, ADGRE1, ADGRF1, ADGRF5, ADRB2, AEN, AFAP1, AGBL3, AGR2, AIRIM, AK2, AK4, AKR1B10, AKR1B15, ALDH1A1, ALG6, ALOXE3, ALYREF, ANK1, ANKRD18B, ANKRD33B, AOPEP, AP1M2, AP1S3, AP3M2, APBB1, APOBEC3D, APOBEC3G, APOL1, APOL3, APOL6, ARHGAP28, ARL14, ARL15, ARL17B, ARMCX5, ARPC1B, ARTN, ASB4, ASF1B, ASRGL1, ATAD2, ATAD5, ATP1A2, AUNIP, AURKC, B4GALT4, BARD1, BCO1, BRCA1, BRCA2, BRI3BP, BST2, C18orf54, C1R, C1S, C1orf52, C2CD3, CA9, CABYR, CACNA2D3, CADM1, CADM4, CARD16, CARHSP1, CASP1, CASP3, CASZ1, CATSPERG, CAV2, CAVIN1, CCDC134, CCDC148, CCDC163, CCDC18, CCDC68, CCDC85C, CCL2, CCN1, CCN5, CCNA2, CCND3, CCNE2, CD14, CD177, CD274, CD40, CD83, CDC20, CDC23, CDC25A, CDC42EP3, CDC45, CDC50B, CDC6, CDC7, CDCA3, CDCA5, CDCA8, CDK2, CDK6, CDKL1, CDKN3, CDON, CDYL2, CEACAM1, CEBPD, CEMIP, CENATAC, CENPK, CENPM, CENPO, CENPU, CEP128, CEP250, CEP57L1, CEP85, CFH, CGB5, CHAC2, CHAF1B, CHEK1, CHRDL1, CIITA, CLCC1, CLCN5, CLDN1, CLSPN, CLVS1, CLVS2, CNOT9, CNTNAP2, COL21A1, COL27A1, COL28A1, COL4A5, COL5A1, COL5A2, COL6A2, CORO1A, CORO1C, COTL1, CP, CRABP2, CRLF3, CRYBG2, CRYM, CSDC2, CSPG4, CT45A1, CT45A10, CTPS1, CXADR, CXCL1, CXCL14, CXCL16, CXCL6, CXCR6, CYB561, CYB5R5, CYP24A1, CYP2B6, CYRIA, CYTH4, CYYR1, DAB2IP, DBF4B, DCLRE1B, DCP2, DCPS, DDAH1, DDC, DDI2, DDX11, DENND11, DEPDC1B, DEPDC7, DHFR, DHRS11, DISC1, DKK1, DLG3, DNAJB13, DNAJC6, DNAJC8, DNAJC9, DNMT1, DPF3, DRP2, DUSP14, E2F1, E2F2, E2F8, EAF2, ECE1, EFHB, EFHD2, EGFLAM, EGLN3, EHF, EIF1AX, EIF4EBP1, EIF4EBP3, ELFN2, EME1, EML4, EML5, EMX1, ENDOD1, ENO1, ENPP2, EPB41L4A, EPB41L4B, EPHA10, EPSTI1, ERICH5, ESAM, ETFDH, ETS2, EXO1, EXO5, EYA3, EZH2, F2RL1, F3, FABP5, FAM107B, FAM111B, FAM169A, FAM171A1, FAM222A, FAM241A, FAM24B, FANCB, FAT3, FBN2, FBXL16, FBXO5, FCGR2A, FCMR, FGA, FGB, FGFR1, FGFR3, FGG, FHDC1, FHIP1A, FILIP1L, FKBP5, FOXA2, FPR1, FPR2, FST, FUBP1, FXYD2, FZD5, GABRQ, GALNT10, GALNT18, GALNT2, GALNTL6, GATD1, GBP1, GBP3, GBP4, GCHFR, GCLM, GDPD5, GIMAP4, GINS2, GINS3, GINS4, GJB1, GLIPR1, GLIPR2, GLT8D2, GNG2, GPR75, GPRC5B, GPRIN1, GPSM2, GPX3, GREB1L, GRHL1, GRIP1, GRK3, GTSE1, GXYLT1, H2AX, HABP2, HAS1, HAS3, HAVCR1, HBEGF, HDHD2, HDX, HELLS, HERC3, HES4, HEY2, HGF, HLA-DMB, HLA-DRA, HLF, HMGCLL1, HMGN2, HMOX1, HMSD, HNF1A, HNRNPAB, HNRNPH1, HNRNPR, HPF1, HPGD, HPSE, HRAS, HRK, HS3ST1, HSP90AA1, HSPA4L, HTR1D, ID1, ID3, IFFO2, IFNLR1, IFT25, IGFBP4, IGSF11, IL13RA1, IL15RA, IL17RB, IL1R1, IL1R2, IL22RA1, IL6R, INSYN2B, IQCC, IRF1, IRF7, ITGB4, JAZF1, JPH2, JPT1, JUN, KCNIP1, KCNJ6, KCNK2, KCNQ3, KCNV1, KCTD20, KIF18B, KIF20A, KIF2C, KLF10, KLHDC7A, KMO, KREMEN1, KRR1, KRT15, KRT222, KRT80, KRTAP2-1, KRTAP2-2, KRTAP2-3, KRTAP2-4, LAD1, LAMA5, LAMC2, LBR, LDLRAP1, LEPROT, LETM2, LIFR, LMNB1, LONRF3, LPCAT1, LPCAT3, LPL, LRATD1, LRRC40, LRRC8B, LRRN3, LRRN4, LSM12, LSR, LUC7L3, LY6G5B, LY6K, LZTS1, MAGI3, MAL2, MALRD1, MAML1, MAMSTR, MAP2K3, MAP7, MAP7D1, MARVELD2, MASP1, MAST4, MAT1A, MATR3, MCM10, MCM2, MCM3, MCM4, MCM5, MCM6, MGAT5B, MILR1, MITF, MIX23, MMP1, MMP7, MNMIP1, MNS1, MOCS1, MORC4, MPZL2, MPZL3, MRPS10, MRTO4, MSH2, MTSS2, MTUS1, MYBL2, MYCBP, MYO10, MYO19, MYO5B, NAA16, NAA40, NALCN, NASP, NCAPH, NCF2, NCMAP, NEB, NEIL3, NFKBIZ, NGF, NICN1, NLRC4, NMNAT3, NMU, NOCT, NOL12, NR5A2, NRCAM, NRG1, NRGN, NRXN1, NTNG1, NUDC, NUDCD2, NUP62CL, NUPR1, NUS1, NUSAP1, NXF2, NXT2, OAS2, OAS3, OASL, OCLN, ODC1, OLFML2B, OLFML3, OR8K5, ORC1, OTUB2, OXTR, P2RY2, P3H2, PABPC4L, PAK3, PAQR4, PARP2, PAX9, PCDHGA5, PCDHGA6, PCNA, PCSK9, PDCD1LG2, PDGFD, PDK3, PDZK1, PDZK1IP1, PEAR1, PEG10, PF4V1, PFDN1, PGAM4, PHEX, PHLPP2, PHOSPHO1, PHYHIPL, PIK3CB, PINX1, PJA1, PKDCC, PKMYT1, PLAAT4, PLAUR, PLD5, PLIN2, PLXDC2, PLXNA2, PLXNC1, PMAIP1, PMF1-BGLAP, POLA2, POLE2, POLR3G, POLR3K, POU2F2, PPCDC, PPP1R13B, PPP1R8, PPP2CA, PPP2R1B, PPP2R2B, PPP2R3A, PRDM8, PRICKLE2, PRIM1, PRKCH, PRKD1, PRODH2, PRPF38A, PRPS1, PRR16, PSG5, PSMB2, PSMC3IP, PSRC1, PTCHD4, PTER, PTGS1, PTGS2, PTMA, PTN, PTPRO, PUSL1, PVR, QRFPR, RAB30, RAC3, RAD51, RAD51AP1, RAD51C, RAD54B, RAD54L, RADX, RAET1E, RAG1, RALGPS1, RANBP1, RASSF6, RBBP8, RBFA, RBM14, RBP1, RCC1, RDM1, RELT, RETREG1, RFC2, RFPL4A, RGL4, RGS13, RGS22, RHOV, RIMKLA, RIPK4, RLN2, RNF144B, RNF182, RNF43, RPA2, RPL10L, RPP25, RPUSD4, RRM2, RSKR, RSPO3, S100A2, S100A3, S1PR3, SACK1B, SAE1, SALL2, SAMD4A, SARNP, SASS6, SBSN, SCIN, SCN3A, SCN8A, SCNN1A, SDC2, SELL, SEMA3A, SEMA3E, SEMA5A, SEMA6A, SFN, SGCD, SGK2, SGK3, SGPP2, SH2D3A, SH3GL3, SKA1, SKA2, SKA3, SLAMF7, SLBP, SLC11A2, SLC12A7, SLC16A12, SLC16A14, SLC16A2, SLC16A5, SLC17A3, SLC23A1, SLC25A19, SLC25A20, SLC27A2, SLC34A2, SLC38A4, SLC43A3, SLC4A7, SLC6A6, SLC7A11, SLC7A5, SLCO4A1, SLFN11, SLFN13, SMAD3, SMC4, SMCO4, SMG9, SMIM10, SMIM12, SMOX, SNAI1, SNRNP40, SORBS1, SOX2, SPAG1, SPC24, SPDL1, SPINT2, SPNS2, SPNS3, SPSB1, ST3GAL1, ST6GALNAC3, ST6GALNAC5, STAT3, STAT4, STIL, STING1, STIP1, STK32B, STK40, STOM, STON2, STX11, SYK, SYT16, SYTL2, SZRD1, TACR3, TAFA2, TAP2, TBX15, TENM2, TENT5A, TESPA1, TGFA, TGFBR3, TGM5, THOC3, THRB, THY1, TICRR, TIMELESS, TIPIN, TJP2, TK1, TLR3, TM4SF1, TM4SF4, TMEM156, TMEM164, TMEM171, TMEM201, TMEM51, TNC, TNFAIP8, TNFRSF11A, TNFSF10, TOE1, TRA2B, TRANK1, TRIM15, TRIM61, TRO, TRPA1, TRPC6, TSLIG3A, TSLP, TSPAN13, TSPAN15, TUBA1B, TUBB4B, TUBB6, TYMS, UCP2, UGT1A1, UGT1A6, UGT1A9, UHRF1, UPF3B, UPK1B, UPK3B, USB1, USP1, USP43, UST, VNN2, VSNL1, WDHD1, WDR76, WDR77, WNT5A, WNT7B, WWC1, XAF1, XAGE2, XRCC2, ZFP82, ZFP90, ZFP91, ZNF100, ZNF101, ZNF114, ZNF28, ZNF320, ZNF326, ZNF367, ZNF37A, ZNF43, ZNF488, ZNF528, ZNF530, ZNF620, ZNF669, ZNF680, ZNF681, ZNF695, ZNF726, ZNF736, ZNF738, ZNF75A, ZNF816, ZNF860, ZNF888, ZNF91, ZWINT

Column: IJMM-56-5-05608-Supplementary_Data3.xlsx-Table_SIV-Unnamed_1
Genes (789): ABCA1, ABCA12, ABCB1, ABCB6, ABCD3, ACOT4, ACSL5, ACVR1C, ACYP1, ADAMTS10, ADAMTS14, ADCY5, ADGRE1, ADGRF1, ADGRF5, ADRB2, AEN, AFAP1, AGBL3, AGR2, AIRIM, AK2, AK4, AKR1B10, AKR1B15, ALDH1A1, ALG6, ALOXE3, ALYREF, ANK1, ANKRD18B, ANKRD33B, AOPEP, AP1M2, AP1S3, AP3M2, APBB1, APOBEC3D, APOBEC3G, APOL1, APOL3, APOL6, ARHGAP28, ARL14, ARL15, ARL17B, ARMCX5, ARPC1B, ARTN, ASB4, ASF1B, ASRGL1, ATAD2, ATAD5, ATP1A2, AUNIP, AURKC, B4GALT4, BARD1, BCO1, BRCA1, BRCA2, BRI3BP, BST2, C18orf54, C1R, C1S, C1orf52, C2CD3, CA9, CABYR, CACNA2D3, CADM1, CADM4, CARD16, CARHSP1, CASP1, CASP3, CASZ1, CATSPERG, CAV2, CAVIN1, CCDC134, CCDC148, CCDC163, CCDC18, CCDC68, CCDC85C, CCL2, CCN1, CCN5, CCNA2, CCND3, CCNE2, CD14, CD177, CD274, CD40, CD83, CDC20, CDC23, CDC25A, CDC42EP3, CDC45, CDC50B, CDC6, CDC7, CDCA3, CDCA5, CDCA8, CDK2, CDK6, CDKL1, CDKN3, CDON, CDYL2, CEACAM1, CEBPD, CEMIP, CENATAC, CENPK, CENPM, CENPO, CENPU, CEP128, CEP250, CEP57L1, CEP85, CFH, CGB5, CHAC2, CHAF1B, CHEK1, CHRDL1, CIITA, CLCC1, CLCN5, CLDN1, CLSPN, CLVS1, CLVS2, CNOT9, CNTNAP2, COL21A1, COL27A1, COL28A1, COL4A5, COL5A1, COL5A2, COL6A2, CORO1A, CORO1C, COTL1, CP, CRABP2, CRLF3, CRYBG2, CRYM, CSDC2, CSPG4, CT45A1, CT45A10, CTAGE4, CTPS1, CXADR, CXCL1, CXCL14, CXCL16, CXCL6, CXCR6, CYB561, CYB5R5, CYP24A1, CYP2B6, CYRIA, CYTH4, CYYR1, DAB2IP, DBF4B, DCLRE1B, DCP2, DCPS, DDAH1, DDC, DDI2, DDX11, DENND11, DEPDC1B, DEPDC7, DHFR, DHRS11, DISC1, DKK1, DLG3, DNAJB13, DNAJC6, DNAJC8, DNAJC9, DNMT1, DPF3, DRP2, DUSP14, E2F1, E2F2, E2F8, EAF2, ECE1, EFHB, EFHD2, EGFLAM, EGLN3, EHF, EIF1AX, EIF4EBP1, EIF4EBP3, ELFN2, EME1, EML4, EML5, EMX1, ENDOD1, ENO1, ENPP2, EPB41L4A, EPB41L4B, EPHA10, EPSTI1, ERICH5, ESAM, ETFDH, ETS2, EXO1, EXO5, EYA3, EZH2, F2RL1, F3, FABP5, FAM107B, FAM111B, FAM169A, FAM171A1, FAM222A, FAM241A, FAM24B, FANCB, FAT3, FBN2, FBXL16, FBXO5, FCGR2A, FCMR, FGA, FGB, FGFR1, FGFR3, FGG, FHDC1, FHIP1A, FILIP1L, FKBP5, FOXA2, FPR1, FPR2, FST, FUBP1, FXYD2, FZD5, GABRQ, GALNT10, GALNT18, GALNT2, GALNTL6, GATD1, GBP1, GBP3, GBP4, GCHFR, GCLM, GDPD5, GIMAP4, GINS2, GINS3, GINS4, GJB1, GLIPR1, GLIPR2, GLT8D2, GNG2, GPR75, GPRC5B, GPRIN1, GPSM2, GPX3, GREB1L, GRHL1, GRIP1, GRK3, GTSE1, GXYLT1, H2AX, HABP2, HAS1, HAS3, HAVCR1, HBEGF, HDHD2, HDX, HELLS, HERC3, HES4, HEY2, HGF, HLA-DMB, HLA-DRA, HLF, HMGCLL1, HMGN2, HMOX1, HMSD, HNF1A, HNRNPAB, HNRNPH1, HNRNPR, HPF1, HPGD, HPSE, HRAS, HRK, HS3ST1, HSP90AA1, HSPA4L, HTR1D, ID1, ID3, IFFO2, IFNLR1, IFT25, IGFBP4, IGSF11, IL13RA1, IL15RA, IL17RB, IL1R1, IL1R2, IL22RA1, IL6R, INSYN2B, IQCC, IRF1, IRF7, ITGB4, JAZF1, JPH2, JPT1, JUN, KCNIP1, KCNJ6, KCNK2, KCNQ3, KCNV1, KCTD20, KIF18B, KIF20A, KIF2C, KLF10, KLHDC7A, KMO, KREMEN1, KRR1, KRT15, KRT222, KRT80, KRTAP2-1, KRTAP2-2, KRTAP2-3, KRTAP2-4, LAD1, LAMA5, LAMC2, LBR, LDLRAP1, LEPROT, LETM2, LIFR, LMNB1, LONRF3, LPCAT1, LPCAT3, LPL, LRATD1, LRRC40, LRRC8B, LRRN3, LRRN4, LSM12, LSR, LUC7L3, LY6G5B, LY6K, LZTS1, MAGI3, MAL2, MALRD1, MAML1, MAMSTR, MAP2K3, MAP7, MAP7D1, MARVELD2, MASP1, MAST4, MAT1A, MATR3, MCM10, MCM2, MCM3, MCM4, MCM5, MCM6, MGAT5B, MICOS10-NBL1, MILR1, MITF, MIX23, MMP1, MMP7, MNMIP1, MNS1, MOCS1, MORC4, MPZL2, MPZL3, MRPS10, MRTO4, MSH2, MT-ND5, MT-ND6, MTSS2, MTUS1, MYBL2, MYCBP, MYO10, MYO18A, MYO19, MYO5B, NAA16, NAA40, NALCN, NASP, NCAPH, NCF2, NCMAP, NEB, NEIL3, NFKBIZ, NGF, NICN1, NLRC4, NMNAT3, NMU, NOCT, NOL12, NR5A2, NRCAM, NRG1, NRGN, NRXN1, NTNG1, NUDC, NUDCD2, NUP62CL, NUPR1, NUS1, NUSAP1, NXF2, NXT2, OAS2, OAS3, OASL, OCLN, ODC1, OLFML2B, OLFML3, OR8K5, ORC1, OTUB2, OXTR, P2RY2, P3H2, PABPC4L, PAK3, PAQR4, PARP2, PAX9, PCDHGA5, PCDHGA6, PCNA, PCSK9, PDCD1LG2, PDGFD, PDK3, PDZK1, PDZK1IP1, PEAR1, PEG10, PF4V1, PFDN1, PGAM4, PHEX, PHLPP2, PHOSPHO1, PHYHIPL, PIK3CB, PINX1, PJA1, PKDCC, PKMYT1, PLAAT4, PLAUR, PLD5, PLIN2, PLXDC2, PLXNA2, PLXNC1, PMAIP1, PMF1-BGLAP, POLA2, POLE2, POLR3G, POLR3K, POU2F2, PPCDC, PPP1R13B, PPP1R8, PPP2CA, PPP2R1B, PPP2R2B, PPP2R3A, PRDM8, PRICKLE2, PRIM1, PRKCH, PRKD1, PRODH2, PRPF38A, PRPS1, PRR16, PSG5, PSMB2, PSMC3IP, PSRC1, PTCHD4, PTER, PTGS1, PTGS2, PTMA, PTN, PTPRO, PUSL1, PVR, QRFPR, RAB30, RAC3, RAD51, RAD51AP1, RAD51C, RAD54B, RAD54L, RADX, RAET1E, RAG1, RALGPS1, RANBP1, RASSF6, RBBP8, RBFA, RBM14, RBP1, RCC1, RDM1, RELT, RETREG1, RFC2, RFPL4A, RGL4, RGS13, RGS22, RHOV, RIMKLA, RIPK4, RLN2, RNF144B, RNF182, RNF43, RPA2, RPL10L, RPP25, RPUSD4, RRM2, RSKR, RSPO3, S100A2, S100A3, S1PR3, SACK1B, SAE1, SALL2, SAMD4A, SARNP, SASS6, SBSN, SCIN, SCN3A, SCN8A, SCNN1A, SDC2, SELL, SEMA3A, SEMA3E, SEMA5A, SEMA6A, SFN, SGCD, SGK2, SGK3, SGPP2, SH2D3A, SH3GL3, SKA1, SKA2, SKA3, SLAMF7, SLBP, SLC11A2, SLC12A7, SLC16A12, SLC16A14, SLC16A2, SLC16A5, SLC17A3, SLC23A1, SLC25A19, SLC25A20, SLC27A2, SLC34A2, SLC38A4, SLC43A3, SLC4A7, SLC6A6, SLC7A11, SLC7A5, SLCO4A1, SLFN11, SLFN13, SMAD3, SMC4, SMCO4, SMG9, SMIM10, SMIM12, SMOX, SNAI1, SNRNP40, SORBS1, SOX2, SPAG1, SPC24, SPDL1, SPINT2, SPNS2, SPNS3, SPSB1, ST3GAL1, ST6GALNAC3, ST6GALNAC5, STAT3, STAT4, STIL, STING1, STIP1, STK32B, STK40, STOM, STON2, STX11, SYK, SYT16, SYTL2, SZRD1, TACR3, TAFA2, TAP2, TBX15, TENM2, TENT5A, TESPA1, TGFA, TGFBR3, TGM5, THOC3, THRB, THY1, TICRR, TIMELESS, TIPIN, TJP2, TK1, TLR3, TM4SF1, TM4SF4, TMEM156, TMEM164, TMEM171, TMEM201, TMEM51, TNC, TNFAIP8, TNFRSF11A, TNFSF10, TOE1, TRA2B, TRANK1, TRIM15, TRIM61, TRO, TRPA1, TRPC6, TSLIG3A, TSLP, TSPAN13, TSPAN15, TUBA1B, TUBB4B, TUBB6, TYMS, UCP2, UGT1A1, UGT1A6, UGT1A9, UHRF1, UPF3B, UPK1B, UPK3B, USB1, USP1, USP43, UST, VNN2, VSNL1, WDHD1, WDR76, WDR77, WNT5A, WNT7B, WWC1, XAF1, XAGE2, XRCC2, ZFP82, ZFP90, ZFP91, ZNF100, ZNF101, ZNF114, ZNF28, ZNF320, ZNF326, ZNF367, ZNF37A, ZNF43, ZNF488, ZNF528, ZNF530, ZNF620, ZNF669, ZNF680, ZNF681, ZNF695, ZNF726, ZNF736, ZNF738, ZNF75A, ZNF816, ZNF860, ZNF883, ZNF888, ZNF91, ZWINT
